Paper: PMC11272515
Gene lists read by software from the paper's tables and supplementary files (Rummagene). Names were converted to human gene symbols, whatever the organism studied; row order is not kept.

Column: 1349-7235-63-1893.nxml-Table_2-Unnamed_0
Genes (8): CCL2, CXCL10, FGF2, IL10, IL15, IL18, IL2, VEGFA
